Paper: PMC11500006
Source: Rummagene, which extracts columns of genes from supplementary tables. Genes are given as human symbols even where the study used another organism, and not in the table's order.

Column: 41598_2024_75272_MOESM2_ESM.xls-ExN-Table_S7_Result_from_limma_analysis_and_enrichment_analysis_for_the_comparison_IDC_Crib_versus_non-IDC_non-Crib; 41598_2024_75272_MOESM2_ESM.xls-ExN-Unnamed_91; 41598_2024_75272_MOESM4_ESM.xls-ExN-Table_S2_Result_from_limma_analysis_and_enrichment_analysis_for_the_comparison_non-IDC-non-Crib_versus_BPD; 41598_2024_75272_MOESM4_ESM.xls-ExN-Unnamed_60; 41598_2024_75272_MOESM5_ESM.xls-ExN-Table_S3_Result_from_limma_analysis_and_enrichment_analysis_for_the_comparison_IDC-Crib_versus_BPD; and 6 more
Genes (2028): A1BG A2M A2ML1 AACS AAMDC AARS1 ABCB1 ABCB11 ABCB6 ABCC2 ABCC4 ABCD4 ABCE1 ABHD14B ABHD17B ABHD17C ABI1 ACACA ACAT2 ACE ACE2 ACLY ACO1 ACOT2 ACP1 ACP2 ACP3 ACSL4 ACTB ACTBL2 ACTC1 ACTG1 ACTN1 ACTN2 ACTN4 ACTR1A ACTR2 ACTR3 ACY1 ACY3 ADAM10 ADAM9 ADD1 ADGRF1 ADGRG2 ADGRG6 ADH1C ADH5 ADH6 ADIPOQ ADIRF ADORA1 ADPRS ADSL AGL AGRN AGT AGTRAP AHCY AHCYL1 AHCYL2 AHNAK AHSA1 AHSG AIDA AIF1L AK1 AKAP12 AKAP7 AKR1A1 AKR1B1 AKR1C1 AKR1D1 AKR7A2 AKR7A3 ALAD ALDH16A1 ALDH1A1 ALDH1A3 ALDH1L1 ALDH3B1 ALDH6A1 ALDH7A1 ALDH9A1 ALDOA ALDOB ALDOC ALOX15B ALOX5AP AMN ANGPTL2 ANK1 ANK3 ANKFY1 ANO6 ANO7 ANPEP ANTXR1 ANXA1 ANXA11 ANXA13 ANXA2 ANXA3 ANXA4 ANXA5 ANXA6 ANXA7 ANXA9 AOC1 AOX1 AP1B1 AP1G1 AP1M2 AP1S1 AP2A1 AP2A2 AP2B1 AP2M1 AP3B1 APCS APEH APH1A APH1B APLP2 APMAP APOA1 APOA2 APOB APOC3 APOC4 APOD APOL1 APOM APPL1 APPL2 APRT AQP1 AQP2 AQP6 AQP7 ARAF ARF1 ARF4 ARF5 ARF6 ARFGEF2 ARG1 ARHGAP1 ARHGAP18 ARHGAP29 ARHGAP6 ARHGDIA ARHGDIB ARHGEF10L ARL13B ARL15 ARL3 ARL6 ARL8A ARL8B ARMC9 ARPC1A ARPC1B ARPC2 ARPC3 ARPC4 ARPC5 ARPIN ARRB1 ARRDC1 ARSA ARSB ARSF ART3 ASAH1 ASL ASPSCR1 ASRGL1 ASS1 ATAD2 ATG16L1 ATIC ATP11A ATP12A ATP13A3 ATP1A1 ATP1A4 ATP1B1 ATP2B4 ATP5F1B ATP6AP2 ATP6V0A1 ATP6V0A4 ATP6V0C ATP6V0D1 ATP6V0D2 ATP6V1A ATP6V1B1 ATP6V1B2 ATP6V1C1 ATP6V1C2 ATP6V1D ATP6V1E1 ATP6V1G1 ATP6V1G3 ATP6V1H ATP8A1 ATP8B1 ATP8B4 ATP9A ATRN ATXN10 AXL AZGP1 AZU1 B2M B4GAT1 BACE2 BAG2 BAIAP2 BAIAP2L1 BASP1 BAX BBOX1 BCAM BCAP31 BCAS1 BCHE BCR BDH2 BGN BHMT BHMT2 BIN1 BKGD BLOC1S2 BLVRA BLVRB BOLA2 BPGM BPI BPIFB1 BPNT1 BRD4 BRI3 BRIP1 BRK1 BROX BSG BSPRY BST1 BST2 BTD BZW1 C11orf52 C1QA C1QB C1QC C1QTNF5 C1R C1RL C1S C1orf116 C2 C3 C4A C4B C4BPB C5AR1 C6 C6orf132 C8A C8B C8G C9 CA1 CA12 CA2 CA4 CAB39 CAB39L CACNA2D1 CADPS2 CALB1 CALM1 CALML3 CALML5 CAMK2D CAMP CAND1 CANX CAP1 CAPG CAPN1 CAPN2 CAPN5 CAPN6 CAPN7 CAPNS1 CAPS CAPZA1 CAPZA2 CAPZB CARMIL1 CAT CBR1 CBR3 CC2D1A CC2D1B CCM2 CCNY CCT2 CCT3 CCT4 CCT5 CCT6A CCT6B CCT7 CCT8 CD14 CD151 CD177 CD2AP CD38 CD44 CD46 CD47 CD55 CD58 CD59 CD5L CD63 CD81 CD82 CD84 CD9 CD99 CDC37 CDC42 CDC42BPA CDC42BPB CDC50A CDC50B CDH1 CDH11 CDH13 CDH15 CDHR2 CDHR5 CDK18 CEACAM1 CEACAM5 CEACAM6 CEACAM7 CEL CEMIP2 CENPF CETP CFAP263 CFB CFH CFHR1 CFHR2 CFL1 CFL2 CFP CGN CHMP1A CHMP1B CHMP2A CHMP2B CHMP3 CHMP4A CHMP4B CHMP4C CHMP5 CHMP6 CHP1 CHTF8 CIB1 CILK1 CKAP5 CKB CLCA4 CLCN5 CLCN7 CLDN10 CLDN11 CLDN2 CLDN3 CLDN4 CLDN5 CLIC1 CLIC3 CLIC4 CLIC6 CLN3 CLRN3 CLTA CLTC CLTRN CLU CMBL CMPK1 CNDP1 CNDP2 CNFN CNN2 CNP CNTN1 COASY COBLL1 COL12A1 COL14A1 COL15A1 COL18A1 COL1A1 COL1A2 COL6A1 COL6A3 COLEC12 COMT COPA COPB1 COPB2 COPG1 COPS3 COPS4 COPS5 COPZ1 CORO1A CORO1B COTL1 COX4I1 CP CPE CPM CPN1 CPN2 CPNE1 CPNE3 CPNE4 CPNE5 CPNE8 CPPED1 CPQ CPVL CR1 CRABP2 CRACR2A CRB2 CRB3 CRCT1 CRIM1 CRIP2 CRISPLD2 CRK CRNN CROCC CRP CRYAB CRYL1 CRYM CRYZ CSNK1A1 CSNK1G1 CSNK2B CSPG4 CSPP1 CSRP1 CST3 CST6 CSTB CTDSP1 CTH CTNNA1 CTNNB1 CTSA CTSB CTSC CTSD CTSG CTSH CTSL CTSZ CTTN CUBN CUL5 CXADR CYB561 CYB5R3 CYBA CYBB CYBRD1 CYFIP1 CYFIP2 CYP8B1 CYRIB CYS1 CYSTM1 DAB2 DAG1 DARS1 DBI DBNL DCD DCTN1 DCTN2 DCTN3 DCXR DDAH1 DDAH2 DDB1 DDC DDI2 DDR1 DDT DDX3X DEFA3 DEFB1 DENND2D DENR DEPTOR DHRS2 DIAPH1 DIP2B DIP2C DMBT1 DMXL1 DNAJA1 DNAJA2 DNAJB1 DNAJB2 DNAJC5 DNASE1 DNM2 DNPEP DNPH1 DOCK7 DOCK9 DOP1B DPEP1 DPEP3 DPP3 DPP4 DPP7 DPT DPYS DPYSL2 DRAM2 DRG2 DSC1 DSC2 DSG1 DSP DSTN DUOX2 DUOXA2 DUSP3 DYNC1H1 DYNC1I2 DYNC1LI1 DYNC1LI2 DYNLL1 DYNLL2 DYRK2 ECHDC1 EDIL3 EEF1G EEF2 EFEMP1 EFEMP2 EFHD1 EFHD2 EFNB1 EFR3A EGF EHD1 EHD3 EHD4 EIF2S1 EIF2S3 EIF3J EIF4A1 EIF4A2 EIF4E EIF4G1 EIF4H EIF5A EIF6 ELANE ELAPOR1 ELL2 ELOB ELOC EML2 ENDOD1 ENO1 ENPEP ENPP3 ENPP6 ENTPD2 ENTPD3 EPB41 EPB42 EPCAM EPHB4 EPHX2 EPN1 EPS8 EPS8L1 EPS8L2 EPX ERH ERLIN2 ESD ETF1 EVPL EXOC1 EXOC2 EXOC4 EXOC5 EXOC7 EXOC8 EZR F11 F11R F13A1 F3 F5 F9 FABP1 FABP3 FABP5 FAH FAM151A FAM168A FAM168B FAM177A1 FAM3C FARSB FASN FBLN2 FBLN5 FBLN7 FBP1 FBP2 FBXL20 FBXL8 FCAR FCER1G FCGBP FCGR3A FCN2 FCN3 FDPS FERMT2 FERMT3 FGB FGG FGL2 FIS1 FKBP15 FKBP1A FKBP4 FLII FLNA FLNB FLOT1 FLOT2 FN1 FN3K FN3KRP FNBP1L FOLH1 FOLR1 FREM2 FRK FSTL1 FTCD FTH1 FTL FUCA1 FXYD2 G6PD GAA GALC GALE GALK1 GALK2 GALM GALNS GALNT10 GAMT GANAB GAPDH GART GAS6 GATD1 GATM GBE1 GBF1 GC GCA GCLC GCN1 GDA GDF15 GDI1 GDI2 GDPD3 GET3 GFPT1 GFUS GGACT GGCT GGH GGT1 GHITM GIGYF2 GIPC1 GIPC2 GK GLA GLB1 GLIPR2 GLMP GLO1 GLOD4 GLRX GLRX3 GLTP GM2A GMDS GMFB GMPPA GMPPB GMPR GMPR2 GNA11 GNA13 GNA14 GNA15 GNAI1 GNAI2 GNAI3 GNAO1 GNAQ GNAS GNAT2 GNAZ GNB1 GNB2 GNB4 GNG10 GNG12 GNG2 GNG4 GNG5 GNG7 GNMT GNPDA1 GNPNAT1 GNS GOLGA7 GOT1 GP2 GPC1 GPD1 GPD1L GPLD1 GPM6A GPM6B GPR155 GPRC5A GPRC5B GPRC5C GPS1 GPT GPX1 GPX3 GPX4 GRB2 GRHPR GRIP1 GRK2 GRN GRTP1 GSK3B GSN GSPT1 GSR GSS GSTA1 GSTA2 GSTM1 GSTM3 GSTO1 GSTP1 GSTT1 GSTZ1 GUCD1 GUSB GYG1 GYPA GYPC GYS1 H1-0 H1-2 H1-5 H2AC14 H2BC21 H3-3B H4C1 HABP2 HACD1 HACD3 HAGH HARS1 HBA1 HBA2 HBB HBD HBG2 HDAC6 HDDC2 HDHD2 HDLBP HEBP1 HEBP2 HEXA HEXB HGD HGS HGSNAT HID1 HINT1 HINT3 HK1 HK3 HLA-A HLA-B HLA-C HLA-DMB HLA-DRA HLA-DRB1 HMCN1 HMGCS1 HNMT HOMER1 HOMER2 HOOK1 HP HPCAL1 HPD HPGD HPN HPR HPRT1 HPX HRAS HRG HSP90AA1 HSP90AB1 HSP90B1 HSPA12A HSPA1B HSPA1L HSPA2 HSPA4 HSPA5 HSPA6 HSPA8 HSPB1 HSPG2 HSPH1 HTATIP2 HVCN1 HYDIN ICAM1 ICAM3 IDH1 IDH2 IDH3G IDI1 IFITM2 IFT172 IGFALS IGFBP6 IGFBP7 IGLL5 IGSF8 IL1RAP ILK IMPA1 IMPA2 IMPDH2 INCENP INPP5A INPP5E IQGAP1 IQGAP2 ISLR IST1 ITCH ITFG1 ITGA1 ITGA2B ITGA3 ITGAM ITGAV ITGB1 ITGB1BP1 ITGB2 ITGB3 ITGB5 ITGB8 ITIH1 ITIH2 ITIH3 ITIH4 ITLN1 ITM2B ITPRID1 JCHAIN JUP KALRN KATNAL2 KCNJ1 KCTD12 KEL KHK KIAA0513 KIF12 KIF13B KIF2A KIF3A KIF3B KIF5A KIF5B KIF5C KIFAP3 KLC1 KLC2 KLC4 KLK1 KLK11 KLK2 KLK3 KLKB1 KNG1 KPNB1 KPRP KRAS KRIT1 KRT32 KRT6B KRTAP1-4 KRTAP11-1 KRTAP13-1 KRTAP3-2 KRTAP3-3 LAMA5 LAMC1 LAMP1 LAMP2 LAMTOR1 LAMTOR4 LANCL1 LANCL2 LAP3 LARS1 LASP1 LBP LCAT LCK LCN2 LCP1 LDHA LDHB LDHC LEPROT LGALS1 LGALS3 LGALS3BP LGALS4 LGALS7 LGALS8 LGALS9 LHPP LIN7C LITAF LMAN2 LMBRD1 LMNB2 LMTK2 LPA LPAR3 LPL LPP LRATD2 LRBA LRG1 LRP2 LRRC15 LRRC47 LRRC57 LRRK2 LRSAM1 LSR LST1 LTA4H LTBP2 LTF LUM LXN LY6D LYN LYPD2 LYPLA1 LYPLA2 LYPLAL1 LYVE1 LYZ M6PR MADD MAEA MAL2 MAN1A1 MAN2A1 MAN2B1 MAN2B2 MAP1LC3A MAP2K1 MAP2K2 MAPK1 MAPK15 MAPK1IP1L MAPK3 MAPRE1 MAPRE3 MARCKS MARCKSL1 MASP2 MAT2A MAT2B MB MBL2 MBP MCEMP1 MDH1 MDK MEAK7 MEGF8 MELTF MERTK MFGE8 MFSD1 MFSD12 MFSD8 MGAM MGAT5 MGRN1 MIEN1 MIF MINDY1 MINDY2 MIOX MIPOL1 MITD1 MLEC MLPH MME MMP10 MMP7 MMP8 MMP9 MOB1B MOB2 MON2 MPDZ MPI MPO MPP1 MPST MRGPRF MRI1 MSMB MSN MSRA MTAP MTHFD1 MTPN MUC1 MUC12 MUC13 MUC15 MUC4 MUC5AC MUC5B MUC6 MVB12A MVB12B MVD MVP MXRA8 MYH10 MYH14 MYL12A MYL6 MYO1B MYO1C MYO1D MYO1E MYO5B MYO5C MYO6 MYO7B MYOC NAGA NAGK NAGLU NAMPT NANS NAP1L4 NAPA NAPG NAPRT NAPSA NARS1 NAT8 NAXD NAXE NCK1 NCKAP1 NCSTN NDFIP1 NDRG1 NDRG2 NDRG3 NECTIN2 NEDD4L NEDD8-MDP1 NEFH NEU1 NF2 NFASC NHERF1 NHERF2 NHLRC2 NHSL3 NIBAN2 NID1 NINL NIT1 NIT2 NME1 NME1-NME2 NOL3 NOS2 NPC1 NPC2 NPDC1 NPEPPS NPHS1 NPHS2 NPNT NPR3 NPTN NQO1 NQO2 NRAS NRDC NSF NSFL1C NT5C2 NT5E NUBP2 NUCB1 NUDC NUDCD2 NUDT4 NUTF2 NXF1 OAS2 OCRL OLA1 OLFM4 ORM1 ORM2 OSBP OSTM1 OTUB1 OXSR1 P2RX4 P4HB PABPC1 PACSIN2 PACSIN3 PAEP PAFAH1B1 PAFAH1B3 PAH PAICS PAIP1 PAK2 PAK4 PALM PALS1 PAPPA2 PARD6B PARK7 PATJ PBLD PCBD1 PCBP1 PCBP2 PCDHGC3 PCK1 PCMT1 PCOLCE PCTP PCYOX1 PCYT2 PDCD10 PDCD6 PDCD6IP PDE8A PDE9A PDGFRB PDIA3 PDLIM5 PDXK PDZK1 PDZK1IP1 PEA15 PEBP1 PEF1 PEPD PEX11B PFKL PFN2 PGA5 PGAM1 PGAM2 PGAP6 PGC PGCKA1 PGD PGK1 PGK2 PGLS PGLYRP1 PGM1 PGM2 PGM3 PGP PGRMC2 PHACTR4 PHGDH PHLDA3 PHPT1 PHYHD1 PI16 PI4KA PICALM PIGR PIK3IP1 PIP PIP4K2C PIP4P1 PITHD1 PITPNA PITPNB PKD1 PKD2 PKHD1 PKLR PKM PKN2 PLA2G15 PLA2G7 PLA2R1 PLAU PLCB1 PLCB3 PLCD1 PLCG2 PLD3 PLEC PLEKHA1 PLEKHB2 PLEKHF1 PLIN3 PLLP PLP1 PLP2 PLPBP PLPP1 PLPP3 PLPPR1 PLS1 PLS3 PLSCR1 PLSCR4 PLTP PLXNB2 PM20D2 PMM2 PMVK PNKD PNP PNPLA8 PODXL POLR2J3 PON1 PPA1 PPCS PPFIA2 PPIA PPIB PPIC PPIL1 PPIL3 PPM1A PPM1B PPM1H PPME1 PPP1CA PPP1CB PPP1CC PPP1R7 PPP2CA PPP2CB PPP2R1A PPP2R2A PPP3CA PPP5C PPT1 PRCP PRDX1 PRDX2 PRDX5 PRDX6 PRG2 PRG3 PRKAA1 PRKACA PRKAG1 PRKAR1A PRKAR2A PRKAR2B PRKCA PRKCD PRKCI PRKCZ PRKG2 PRMT5 PRNP PROCR PROM1 PROM2 PROS1 PROZ PRPS1 PRPS2 PRPSAP1 PRSS8 PRTN3 PRXL2B PSAP PSAT1 PSCA PSEN1 PSMA1 PSMA2 PSMA3 PSMA4 PSMA5 PSMA6 PSMA7 PSMB1 PSMB2 PSMB3 PSMB4 PSMB5 PSMB6 PSMB7 PSMB8 PSMB9 PSMC1 PSMC2 PSMC3 PSMC5 PSMC6 PSMD1 PSMD11 PSMD12 PSMD13 PSMD14 PSMD2 PSMD3 PSMD5 PSME1 PSME2 PSMF1 PTER PTGDS PTGES3 PTGR1 PTGR2 PTP4A2 PTPA PTPN11 PTPN13 PTPN23 PTPN6 PTPRC PTPRF PTPRJ PTPRO PTPRS PTTG1IP PTX3 PVALB PVR PYCR3 PYGB PYGL PZP QDPR QNG1 QPCT QPRT QRFPR QSOX1 RAB10 RAB11B RAB11FIP1 RAB11FIP5 RAB12 RAB13 RAB14 RAB17 RAB18 RAB19 RAB1A RAB1B RAB20 RAB21 RAB22A RAB23 RAB25 RAB27A RAB27B RAB29 RAB2A RAB2B RAB32 RAB33B RAB34 RAB35 RAB3A RAB3B RAB3D RAB43 RAB4A RAB5A RAB5B RAB5C RAB6A RAB6C RAB7A RAB8A RAB8B RAB9A RABEP1 RABGGTA RABGGTB RABIF RAC1 RAC3 RACK1 RAD23B RALA RALB RAN RAP1A RAP1B RAP2A RAP2B RAP2C RAPGEF3 RARRES1 RASA2 RASAL1 RASEF RBBP9 RBP4 RBP5 RBX1 RDH11 RDX REEP5 REEP6 REG1B RENBP RETN RFFL RHAG RHCE RHCG RHEB RHOA RHOB RHOC RHOD RHOF RHOG RHOQ RHPN2 RIDA RIPK4 RIPOR1 RNASE1 RNASE2 RNASE3 RNASE7 RNASET2 RNH1 RNPEP ROBO4 ROCK1 ROGDI RP2 RPL12 RPL18A RPLP0 RPS16 RPS18 RPS20 RPS3 RPS3A RPS4X RPS6 RPS6KA3 RPSA RRAGA RRAGB RRAGC RRAS RRAS2 RSPRY1 RTCB RTN4RL2 RUVBL1 RUVBL2 S100A10 S100A11 S100A12 S100A13 S100A14 S100A16 S100A4 S100A6 S100A8 S100A9 S100P SAA2-SAA4 SAR1B SBDS SCAMP1 SCAMP2 SCARB2 SCIN SCPEP1 SCRN1 SCRN2 SDC1 SDC2 SDC4 SDCBP SDCBP2 SDSL SEC14L2 SECTM1 SELENBP1 SEMA5A SEMG1 SEMG2 SENP2 SEPTIN11 SEPTIN7 SEPTIN9 SERINC1 SERINC2 SERINC3 SERINC5 SERPINA1 SERPINA10 SERPINA3 SERPINA4 SERPINA5 SERPINA6 SERPINA7 SERPINB1 SERPINB3 SERPINB4 SERPINB5 SERPINB6 SFN SFT2D2 SGSH SGSM3 SH2D4A SH3BGRL SH3BGRL3 SH3BP4 SH3GL1 SH3GLB2 SH3TC1 SH3YL1 SHANK1 SHANK2 SHISA4 SHMT1 SHTN1 SI SIAE SIRPA SKIC2 SKP1 SLAIN2 SLC11A2 SLC12A1 SLC12A3 SLC13A2 SLC13A3 SLC14A1 SLC15A1 SLC15A2 SLC15A4 SLC16A1 SLC16A3 SLC16A4 SLC17A3 SLC17A5 SLC18A2 SLC18B1 SLC1A1 SLC1A5 SLC22A11 SLC22A12 SLC22A13 SLC22A2 SLC22A23 SLC22A4 SLC22A5 SLC22A6 SLC23A1 SLC25A3 SLC25A5 SLC26A11 SLC26A2 SLC26A4 SLC28A1 SLC29A1 SLC2A1 SLC2A12 SLC2A13 SLC2A2 SLC2A3 SLC2A5 SLC2A9 SLC30A4 SLC31A1 SLC34A1 SLC34A2 SLC35F2 SLC35F6 SLC36A2 SLC38A2 SLC38A7 SLC39A1 SLC39A2 SLC3A1 SLC3A2 SLC40A1 SLC44A1 SLC44A2 SLC44A4 SLC46A1 SLC47A1 SLC47A2 SLC49A4 SLC4A1 SLC4A4 SLC52A3 SLC5A1 SLC5A10 SLC5A12 SLC5A2 SLC5A8 SLC5A9 SLC60A1 SLC6A13 SLC6A14 SLC6A19 SLC7A2 SLC7A8 SLC9A3 SLCO4C1 SLK SLPI SMAD3 SMCHD1 SMIM1 SMIM22 SMIM24 SMIM5 SMO SMPDL3B SMS SMURF1 SNAP23 SNCG SND1 SNF8 SNX1 SNX17 SNX18 SNX2 SNX27 SNX3 SNX33 SNX5 SNX6 SNX9 SOD1 SOD3 SORD SPAG9 SPAST SPINT2 SPNS1 SPR SPRR1A SPRR2B SPRR3 SPRYD4 SPTA1 SPTB SRC SRI SSH3 ST13 ST3GAL6 STAM STAM2 STAMBP STAP2 STARD10 STARD3NL STAT1 STAT3 STEAP2 STEAP4 STIP1 STK10 STK11 STK24 STK25 STK26 STK3 STK39 STOM STRADB STRAP STUB1 STX11 STX12 STX3 STX7 STXBP1 STXBP2 STXBP3 STXBP4 STXBP5 SUGT1 SULT1A1 SULT1C2 SULT2B1 SUMO4 SUSD2 SVIP SYK SYNE1 SYNGR2 SYPL1 SYT1 SYT7 SYTL1 SYTL2 SYTL3 SYTL4 SYTL5 TACC2 TACSTD2 TAGLN2 TALDO1 TAOK1 TAOK3 TARS1 TBC1D10A TBC1D24 TBCA TC2N TCP1 TECPR1 TF TFG TGFBR3 TGM1 TGM2 TGM4 THY1 TIMP1 TKFC TKT TLN1 TLNRD1 TM4SF1 TM7SF3 TMBIM1 TMC4 TMC5 TMCO4 TMED9 TMEM106A TMEM106B TMEM176A TMEM176B TMEM192 TMEM198 TMEM205 TMEM252 TMEM256 TMEM47 TMEM52B TMEM59 TMEM63A TMEM67 TMPRSS2 TMT1A TNFAIP2 TNIK TNXB TOGARAM1 TOLLIP TOM1 TOM1L1 TOM1L2 TP53I3 TPCN2 TPD52 TPI1 TPK1 TPM1 TPM3 TPM4 TPMT TPP1 TPPP3 TPT1 TRAPPC3 TREH TRHDE TRIM23 TRIM25 TRIM47 TRIOBP TRIP10 TRPM3 TRPM8 TRPV5 TRPV6 TSG101 TSN TSPAN1 TSPAN14 TSPAN2 TSPAN3 TSPAN4 TSPAN6 TSPAN7 TSPAN8 TSTD1 TTC38 TTC39A TTC7B TTLL12 TTN TTR TTYH3 TUBA1A TUBA1B TUBA4A TUBB TUBB2A TUBB3 TUBB4B TUBB8 TWF1 TWF2 TXN TXNDC17 TXNL1 TYMP TYRO3 UAP1 UAP1L1 UBA1 UBA5 UBA52 UBA6 UBC UBE2D3 UBE2K UBE2M UBE2N UBE2R2 UBE2V1 UBE2V2 UBL3 UBL5 UBTD1 UBTD2 UBXN1 UBXN6 UCHL1 UCHL3 UEVLD UGDH UGP2 ULK3 UMAD1 UMOD UNC13B UNC45A UNC5CL UPK1A UPK1B UPK2 UPK3A UPK3B USH1C USO1 USP14 USP5 USP9X VAMP2 VAMP3 VAMP5 VAMP7 VAMP8 VAPA VASN VASP VAT1 VAV3 VCAM1 VCL VCP VDAC1 VDAC2 VDAC3 VIL1 VILL VIM VMO1 VNN1 VNN2 VPS13C VPS25 VPS26A VPS28 VPS29 VPS35 VPS36 VPS37A VPS37B VPS37C VPS37D VPS4A VPS4B VPS9D1 VTA1 VTI1B VWF WARS1 WASF2 WASHC2C WASHC4 WASL WBP2 WDR1 WDR7 WDR72 WFDC2 WWP1 XPNPEP1 XPNPEP2 YES1 YKT6 YWHAB YWHAE YWHAG YWHAH YWHAQ YWHAZ ZBTB40 ZC3HAV1 ZDHHC1 ZDHHC20 ZFYVE19 ZG16B ZMPSTE24 ZNRF2

Column: 41598_2024_75272_MOESM4_ESM.xls-MF-gnUp
Genes (38): ACTN1 AKR1C1 AKR7A3 AOC1 ATP6V0A4 CAPN7 CBR3 CDC42 CHP1 CROCC CTSC DNAJA1 EPS8 GLB1 GNAS IQGAP1 LDHB LMAN2 MAT2B MIOX MVB12A NID1 NPEPPS NPTN NQO1 PALS1 PFN2 PPIA PPP1CA PRCP PRDX5 RAPGEF3 RNASE2 RRAGA SDCBP SLC1A5 SLC22A5 STXBP1

Column: 41598_2024_75272_MOESM5_ESM.xls-KEGG-gnUp
Genes (7): C3 C9 COL6A3 HBB LYZ PSMA2 TF

Column: 41598_2024_75272_MOESM6_ESM.xls-KEGG-gnUp
Genes (5): AGT C3 C9 COL6A3 TF

Column: 41598_2024_75272_MOESM6_ESM.xls-CancerHallmarks-gnUp
Genes (6): A2M CFB CTSC CTSZ DSC2 SDC4
